Paper: PMC11564150
Gene lists read by software from the paper's tables and supplementary files (Rummagene). Names were converted to human gene symbols, whatever the organism studied; row order is not kept.

Column: Table2.xlsx-Foglio1-Gene
Genes (6): FGFR3, PTEN, FBXW7, CCND1, TP53, PDGFRA
